Gene lists read by software from the paper's tables and supplementary files (Rummagene). Names were converted to human gene symbols, whatever the organism studied; row order is not kept.

Genes (7): BDNF GFAP IL10 IL6 MAPT NRGN VEGFA
Column: Data_Sheet_1.docx-6-Biomarker1; Data_Sheet_1.docx-7-Biomarker1
Caption: was performed for two field strength levels (1.5T/3.0T), and the results are summarized in **Supplementary Table 1**  Click here for additional data file

Genes (5): BDNF GFAP IL6 NRGN VEGFA
Column: fnins-16-931360.nxml--Unnamed_0
Caption: **Table 8**  Results of Welch's t-test for the difference in biomarker values between the mild and severe groups defined by the cDTI score for each time pointBDNFIL-6VEGFGFAPNRGNIL-10IL-8Tau

Paper: PMC9379310
